Paper: PMC6467999
Gene lists read by software from the paper's tables and supplementary files (Rummagene). Names were converted to human gene symbols, whatever the organism studied; row order is not kept.

Column: 41598_2019_Article_42618.nxml--Target
Caption: of GPCRs complexed with small molecule allosteric modulators were collected from the PDB53. The **2**  FTMap and FTSite results obtained for GPCR structures co-crystallized with allosteric ligandsBETA2C5ACCR2CCR5CCR9CRF1RCXCR4GLP1GCGRGPR40M2MGLU1MGLU5P2Y1PAR2SMO
Genes (11): FFAR1, SMO, CCR9, NEUROD1, GCGR, CCR2, CCR5, P2RY1, C5AR1, CXCR4, GRM1
